Paper: PMC13780145
Gene lists read by software from the paper's tables and supplementary files (Rummagene). Names were converted to human gene symbols, whatever the organism studied; row order is not kept.

Column: 12859_2026_6600_MOESM1_ESM.pdf-1-Unnamed_0
Genes (7): PGR, SRY, IL3RA, KDM5D, LHCGR, TSPY1, BRCA1

Column: 12859_2026_6600_MOESM1_ESM.pdf-1-List_of_genes
Genes (8): CDY1, BRCA2, USP9Y, AR, AMH, BMP15, ESR1, FOXL2

Column: 12859_2026_6600_MOESM1_ESM.pdf-1-Unnamed_1
Genes (8): RBMY1A1, GDF9, PRKX, NR0B1, ESR2, DDX3Y, WNT4, ZP3

Column: 12859_2026_6600_MOESM1_ESM.pdf-1-Unnamed_2
Genes (8): ZFY, EIF1AY, NHERF1, FSHR, FOXO3, CYP19A1, PRM2, FIGLA
